Source: Rummagene, which extracts columns of genes from supplementary tables. Genes are given as human symbols even where the study used another organism, and not in the table's order.

Genes (10): CCR3 CCR8 CXCR4 CXCR1 CCR1 CCR5 CXCR3 CCR2 CCR4 CXCR5
Column: v1.xml-Table_2-Receptor_classification_code

Genes (8): CCL3 CXCL8 CCL5 CXCL9 CXCL12 CCL1 CXCL13 CCL2
Column: v1.xml-Table_2-Ligand_classification_code

Paper: PMC4500791
